Source: Rummagene, which extracts columns of genes from supplementary tables. Genes are given as human symbols even where the study used another organism, and not in the table's order.

Genes (37): AOC2, AP5B1, ASB2, BAIAP2, CAMTA1, CDK2AP1, CHRNA4, CLNK, CSMD2, CYP26B1, DACT2, DENND6B, DIP2C, ECI1, GAS6, GRIN2D, GRK1, IL11, IRS1, IRS2, KIF26A, MAD1L1, MARK4, MMRN2, MUC2, NAALAD2, NGEF, NUAK1, NUBP2, PANX2, PRDM16, RASGEF1C, SPSB3, TTC28, UBE2K, WDR90, XKR5
Column: 12931_2021_Article_1896.nxml--Ensemble_gene_ID
Caption: By using comb-p, region-based analyses identified 1**3**  The results of annotation to the significant DMRs (slk corrected P-value < 0.05)PRDM1MPLCIDEBLTB4R2SLC6A5EPHB3HEMK1CDKL4ZNF496AOC2RASGEF1CUBE2KRNA5SP207FEM1AATG5DRD5P2SKOR1LOC100134868CLN6LOC100288524TBCDLOC400622CBARP

Genes (38): AOC2, AP5B1, ASB2, BAIAP2, CAMTA1, CDK2AP1, CHRNA4, CLNK, CSMD2, CYP26B1, DACT2, DENND6B, DIP2C, ECI1, EXOC3L2, GAS6, GRIN2D, GRK1, IL11, IRS1, IRS2, KIF26A, MAD1L1, MARK4, MMRN2, MUC2, NAALAD2, NGEF, NUAK1, NUBP2, PANX2, PRDM16, RASGEF1C, SPSB3, TTC28, UBE2K, WDR90, XKR5
Column: 12931_2021_Article_1896.nxml--HGNC_symbol

Genes (18): AOC2, ATG5, CBARP, CDKL4, CIDEB, CLN6, EPHB3, FEM1A, HEMK1, LTB4R2, MPL, PRDM1, RASGEF1C, SKOR1, SLC6A5, TBCD, UBE2K, ZNF496
Column: 12931_2021_Article_1896.nxml--Ensembl_ID; 12931_2021_Article_1896.nxml--Gene_symbol

Paper: PMC8609861
